Paper: PMC10355164
Gene lists read by software from the paper's tables and supplementary files (Rummagene). Names were converted to human gene symbols, whatever the organism studied; row order is not kept.

Column: crc-23-0167-s05.xlsx-Table_S2-Table_S2_
Caption: The mAbs used for Helios mass cytometry analysis are listed in **Supplementary Table S1**  Table S1. List of antibodies used for CyTOF.Table S2. Differentially expressed genes between Th7R cluster and Th1 cluster in tumor-infiltrating lymphocytes  Click here for additional data file
Genes (1386): TTC38, PCBP2, SRSF3, HSP90B1, ARMC6, DMWD, RPLP1, RPP38, PTTG1, NIPBL, ZRANB1, GSR, GZMM, PYCR2, RHBDD2, MOB3A, SOD1, R3HDM4, PRR7, MT-ND4, ISOC2, MXD4, PLIN2, NQO2, HLA-DRA, RUNX2, COX7A2, SLC15A4, CLCF1, JAML, HMGN1, PRMT9, NETO2, ARID1A, SENP7, ITM2A, PRPSAP1, MTO1, MYADM, CASZ1, MRPS21, RSRP1, MT-CO2, RALA, SERF2, KIF1C, SYNE2, SMAD7, RAP1B, ZNF66, PEPD, NBPF10, DTX2, OSBPL7, TMEM116, B4GALT1, RPS3A, AKR1C3, PTBP3, ETS1, PIGL, MYBL1, MTDH, NUBP1, FCRL6, USP11, SEC24C, MYO1G, PEX39, JMJD6, SIK3, GALNT2, IFITM2, PLAAT3, CLINT1, ADGRE5, TMEM65, ZSWIM6, IKZF1, TBX21, LARP7, SUPT4H1, PLAC8, PTPRN2, RPS14, MBD1, XCL1, DGKD, PTPN23, GLB1, TSPOAP1, PPP4R1, POM121C, LYRM1, SMC1A, PCBP1, BAG3, KAT2A, PDZD4, KLHL24, TRIM14, MYO6, IFITM1, CCND3, INPP4A, EBNA1BP2, C9orf78, MT-ND2, RAB8A, FAM53B, NUDT14, SLC35E2B, MAL, UBE2Z, MYO5A, MBNL2, IRF7, HLA-DMA, CENATAC, RPS29, SPHK1, SERPINB6, POFUT2, CAPN10, SORL1, DNAJC5, USP28, ATP6V0C, SPATS2L, UBP1, APOL3, GEM, RPL10A, SYTL2, RPL23A, PDE4B, BIN2, SLC44A2, GATC, KMT5C, CRYBG1, LMBR1, RPS12, PROK2, SARDH, CYTIP, NUP54, NBL1, ELOB, DMAC2L, AGPAT4, NSMCE3, SERTAD1, ABHD12, IL32, RNMT, INPP4B, RABGAP1L, ABCA5, RPL21, MFNG, TGFBR2, ATP7A, ST8SIA1, TMEM184B, ZNF236, H3-3B, JOSD2, SARAF, S100A10, MRPS27, BLOC1S1, PMEPA1, STARD10, BRWD1, NCF4, ARHGAP1, SSR4, C12orf75, PATL2, TUBA1A, CD46, RNF168, SDC4, BUB3, GZMH, RNF114, SLC35A3, SH3BP5, SCUBE1, EFCAB14, CFH, CCNY, ISY1, ANKRD13D, MT-ND5, BST2, NDUFA13, ZNF529, SIPA1L3, CASK, DIDO1, FUT8, MMP24OS, SRCAP, NR2C2, ACSS1, IRF1, TNFSF9, REEP4, SNX9, VPS33A, NKRF, PAG1, TRDMT1, CEP78, FCGR3A, SLC25A16, YES1, MYO9B, FKBP5, GALM, AKTIP, CUX1, MAST4, RAP2A, UBC, TSC22D2, RNF125, EFHD2, TSEN54, POGZ, DUSP8, TMEM126B, CARD8, CMC1, HSPD1, DYNLT1, SMPD4, TTC16, LILRB1, KLHL6, STAM, PLEKHA2, ANAPC16, PDE7A, ATG4D, TMEM126A, ARHGAP45, EIF4A3, COX8A, SH3TC1, CDKN1A, H1-0, RNF19A, FOSL2, S100A11, ARL6IP5, NRROS, HBP1, RPS6, PCNX2, ZNF91, LAMTOR2, SASH3, MT-ND3, VPS35, GPR141, SELPLG, MAP3K6, NCALD, PTPRM, ATP1B1, HECTD1, PTEN, PI4K2A, DCP2, RPL6, BAZ2A, SOX13, FAF1, MCTP2, EEF1AKMT1, AUTS2, SEMA4C, NAALADL1, HLA-DRB1, HABP4, LMNB2, IRF2BPL, IL2RB, PARD6G, PTGDS, SNRPA1, YBX1, ID3, GAB3, GNLY, LTBP4, PIGA, TMEM107, WDR26, CST3, GSTO1, TNRC6B, PFKFB3, SSBP4, APMAP, OSER1, ETV3, IGFBP4, OTULIN, CD3G, LCP2, APOBEC3H, HLA-DQB1, ACACB, KIF3C, TAF6, ARAP2, SRRM2, FAM89B, PLCB1, EMB, CELF1, CTSH, MT-ND4L, GTF2B, LSM14A, MSL1, HSPA9, PLGRKT, MTHFS, TNFRSF4, P2RY8, ANXA1, GADD45G, KLF6, ZNF195, NAPA, ZBTB2, TTC17, UTY, TSHZ3, METTL16, SPMIP4, TAP2, RAP2B, CD320, FOXN3, RGS1, DNAJC19, NELL2, IL9R, APPL1, ENO1, PYHIN1, PPARG, RBM12, PTPRE, NAF1, RPL39, KLHDC7B, CXCR4, MCM6, IER2, AOAH, FAS, PTCH1, TSHZ1, STXBP3, UBE2S, GSAP, POLR2J3, B3GNT2, LSM10, BTN3A2, PHF8, TNFRSF1B, TTLL3, RAB11FIP5, RASSF1, RPL28, SLC27A2, CD244, FKBP1A, MATK, ITGB2, CTSW, RANBP6, DIP2A, JUNB, CDC50A, LAIR1, P2RY10, USP42, PIGX, RAB11FIP1, THBS1, RNASEK, ADGRE2, KLRK1, GZMB, MIF, NFATC2, LTB, BCAR3, CHN2, ABHD17A, HSPE1, MTURN, QPCT, CTDSP1, DCUN1D5, RCE1, CTSA, COX6C, PIK3IP1, IGFLR1, FNDC3B, COA8, CHD9, XPA, AKNA, HEATR5B, WDR81, ZNF609, PELP1, PTPN12, DNAJB9, CD101, NPHP3, IGF2R, PORCN, LDLRAD4, PHTF2, PPM1A, TMEM120B, YPEL3, RPSA, LGR6, PSMB9, KDM6A, ISG15, RPL14, SSBP3, STING1, PRKAR2A, CD81, NOP58, ANXA5, CAPNS1, FURIN, LYN, KLF13, HDGF, DOCK11, STAT4, FAAH2, SCAI, BTG3, FASLG, C1orf21, GSDMD, PPDPF, CD83, RASSF5, EPS8L2, ZNRF1, CKLF, SSH2, NABP2, DDX6, GCC1, MACF1, KLF12, COX6A1, PPP2R5C, PDE3B, FBLN7, SOCS1, CCDC14, CYTH4, EBP, MIDN, DNAJA1, LDHA, PPWD1, CALM3, PDE8A, ESYT2, SAMD4B, PIK3AP1, PRSS23, CD200, SRGN, RBL2, DNAJB1, JUN, NGFR, ITGAE, MSL2, GIPR, HM13, PMPCB, SIPA1, TXN2, BORCS7, NHSL2, UPP1, FBRSL1, SEPTIN9, RPL4, SLF1, AHNAK, SPSB1, DGKE, PLEKHG3, MAP2K3, CDV3, FABP5, ZFY, PLCL2, NKIRAS2, CIDEB, LEPROTL1, KLF2, POLD4, MYL6, H1-4, SQOR, SLCO3A1, MAN2A2, APP, PRKCA, PTGER2, TUBGCP3, AREL1, SMARCD3, RBPJ, PHPT1, AKIRIN2, RNF213, PKIA, CD82, PLEKHB2, RPS24, METRNL, FAM133B, RBBP8, KATNBL1, ZEB1, SLCO4C1, PABPN1, VDR, LSM2, HSPB1, ZFAND2A, HNRNPH3, MX1, TLE5, CD2, GGCT, ABRACL, SQSTM1, TSHZ2, GKAP1, COMMD7, IFI44L, FGL2, RBSN, CTSD, SLC5A3, CTLA4, IFI27, FYN, RBM38, RNF103, FOSB, CTSZ, CD9, VIM, RPS11, NOP56, SBK1, HOXB2, MED9, PLEK, EVI2A, KDM5B, ARMH3, ADA, B3GAT1, EVL, CD247, PELI1, DAZAP2, INTS15, MEF2D, NR4A3, MTLN, CORO1B, CES1, PWWP2B, WEE1, BATF, NR4A2, TMCC3, TNFSF10, NFKBIZ, HIVEP1, TPI1, ADAM19, GRINA, TCF25, RALB, KDM2B, PPP4C, BTG2, ZNF136, FBXO3, RPL13A, CAPG, RPS21, RASGRP2, HLA-DMB, G3BP1, CRIP1, EZR, CTC1, CCL4, SMIM3, ZFAND3, ATL3, CPLANE1, FAM199X, HECA, HYI, LMNA, TNIK, PCSK7, MRPL48, METTL17, GNG2, STRBP, DENND3, PPP2R2A, SLC25A44, GAPDH, EPB41, RASA2, B4GALT5, SF3B6, ATP1B3, AAK1, BCL9L, SCAMP4, ITGB1, LRR1, DUSP4, SSR2, ACYP1, CLIC1, YIPF5, PHLDA1, CXCR3, CPEB2, CCL4L2, RPS27L, MAGEH1, RPL3, ANKRD11, SAMSN1, FKBP11, AGTPBP1, ZNF331, EGLN2, GNPTAB, BIN1, PIP4K2A, BABAM2, SUSD1, LGALS3, HLA-A, LAIR2, WBP1, ARL4C, ST3GAL5, RGS10, CALCOCO1, KLF3, THRA, ERP29, CPNE7, ADSL, DCAF8, CEBPZ, GPR171, MPRIP, KMT2D, USP34, CALM1, MZT2A, TOP1, NOP53, TSPAN32, LY6E, TMIGD2, HINT1, MRPS34, FAM241A, CHST12, ACOX3, LCOR, MYD88, ACOX1, GNA15, TMEM200A, NEO1, MT-ATP6, TIAM1, PTPRA, MVD, SP140, ARRDC2, RNF44, PIK3CB, HIF1A, ZDBF2, DNAJA2, SEC14L2, IQSEC1, MSC, ERAP2, ADGRG5, ZBED2, SAMD3, SPN, LITAF, DUSP16, HLA-E, SLC4A8, RPA1, MED26, GRAMD1B, SYNJ2, AGPAT2, GTF2H3, STK10, EWSR1, RYR1, XRCC6, MGAT1, PPP1R18, YAF2, NKG7, KLRG1, SYTL3, RAB37, SYNGR3, RRAS2, GLA, CX3CR1, SPNS3, YEATS4, CDC25B, COXFA4, S1PR5, RHOQ, CD109, ARHGAP26, KIF13B, ASCL2, GNL1, SYNM, KIF19, CITED4, HEXIM1, EEF2, ATP6V0B, PXN, RAB29, CACNA2D2, TMEM59, NTN4, PSTPIP2, ZC3HAV1, SPRTN, NCK2, CTSC, TTYH2, ARMH1, PIM3, ANKRD40, CITED2, NDFIP2, DENND6B, GYG1, DDX3Y, CIMAP1B, FGR, ME2, BCR, ZBTB1, DCK, CAPN2, EIF2AK2, A1BG, PLAUR, CD200R1, NOTCH2, NPM1, DENND1B, WNT1, MYO1F, JADE2, FLNA, NBEAL2, TMSB4X, TOX2, ALOX5AP, DSTN, KDM6B, EXOSC6, CYCS, FRMD4B, RPS8, RPL32, SIRT1, TRIM33, KIFBP, TEX2, OAS3, ZBTB37, ARHGAP10, IL6ST, DDRGK1, SATB1, KBTBD4, FBL, PET117, MTHFD1L, TNF, CMKLR1, NGLY1, MAPK11, NUB1, MASTL, CRTC2, ALKBH2, PSME2, RPL34, SCAF11, HSPA1A, PRDM1, PHLDA2, ARID5B, UHMK1, GSE1, EPSTI1, COPE, SUMO1, EEIG1, LPCAT1, ABCG1, TBXAS1, AHR, CEP126, OSBPL5, CAST, RREB1, IGFBP3, PAGR1, TNFAIP8, TAOK1, KCNK5, SNX18, ATG16L2, CD8A, ITPRIP, CCDC88C, TLE4, TAB2, SGPL1, ATP6V1F, MYLIP, CYP2R1, TMBIM1, SRGAP3, TMEM273, ADRB2, SMCO4, CCL5, DPY30, MXRA7, CDC14A, TNFSF14, SET, TNFRSF14, ATP5MC3, CTSL, DENND4B, ELOA, ANXA2R, ZBTB7A, FTL, PLEKHA1, GLYR1, ATP8A1, GK5, PHF1, TGIF1, CD3E, PDGFD, PRKCB, UBE2V1, MAPKAPK3, PARVB, MT-ATP8, GPR25, GPI, MYO7A, CST7, HSPA8, IFT80, NUP85, CENPN, PALS1, SYNE1, ALDOA, TM2D3, ZC3H12A, PRKAA1, CXCR6, PARP8, DNAJC1, CYFIP2, CD48, CD74, CYSLTR1, CHPT1, NOP16, VPS25, METTL9, STARD3NL, ISCU, ZNF276, IL17RA, RRAGC, TXNIP, NPIPB5, PLEKHF1, SIRPG, INPP5K, CSRNP1, AGAP1, ADGRG1, TES, AKR7A2, FXYD5, MTHFD2, PDIA3, PTP4A2, TXN, CCR7, RHOF, ITGAM, KCTD2, CCNI, CRTAM, IFT172, HSPA1B, SETBP1, RARG, MSMO1, HSP90AB1, STK38, C11orf24, PPP1R2, CHSY1, TGFBR3, CHCHD7, SPON2, DAPK2, TPRG1L, STK40, SNRK, CEP250, OSTM1, ACP5, KMT2A, KIFC2, JAK1, SKAP2, IL2RG, C19orf12, ERO1B, TMC6, ERRFI1, AFAP1L2, FMNL1, NHERF1, HLA-DPA1, NDE1, PARK7, CNN2, ATF7IP2, HSPH1, MEAF6, TUSC2, SUSD6, NDUFA3, CD164, S1PR4, TRAT1, PYROXD2, VAMP8, PCID2, SRBD1, SUMO2, IFT27, ARL4A, ENPP4, LEMD3, OCIAD2, ROCK2, EMP3, C11orf98, MT-CO1, NDUFC2, TNFRSF18, PLSCR1, SMAP2, CCND2, VCL, FGFBP2, NAB1, HLA-DQA1, RCAN3, MCL1, PPM1L, SYNRG, DCAF5, ALKBH5, TAF9, LRRC8A, PGK1, RPL5, FCMR, FAM228B, VPS37B, GPR183, GLCCI1, PKM, SLC25A4, SRSF4, IRS2, POLR3K, NCF1, EPHA4, RPA2, NDUFA6, CD40LG, RAB2A, CMPK1, SPTY2D1, RIPOR2, MAZ, N4BP2L1, ANKRD44, ZPR1, AQP3, SMURF1, RABEP2, NPTN, MRPL17, TSC22D3, NR3C1, RGCC, FAR2, ABI3, KLRB1, GZMK, MED13L, RNF166, FYB1, PSMD14, GOLIM4, RTRAF, GSPT1, LATS2, MIEF1, ZBTB44, CALM2, RHOH, NUSAP1, TRIB1, PRDX1, UBTF, SLC50A1, CACYBP, NUP98, RPS27, NUP153, FLOT1, CISH, EPAS1, TRAF5, ATAD2B, ANO9, CHIC1, ZNF365, TBC1D22B, CDK13, PLXDC1, THOC2, PBX4, NR1D2, KANSL1, CENPB, RANBP9, SERPINB9, AXIN1, GTF2IRD2B, SLC10A3, RPS27A, OAZ1, RANBP2, TASP1, MIIP, EIF4E3, MIDEAS, RUSC1, HHEX, NFE2L3, ATF3, NSMAF, ITGA5, VPS36, RUNX3, PPARA, LIPA, RPS6KA1, MRPS6, PLP2, ST8SIA6, C1orf162, DPP8, CD27, CCR6, SMURF2, PRR5, CD44, STIP1, RORA, TYMP, RGS3, BRD3, C6orf136, ARL3, SLC35D2, G2E3, CYTH1, ZBTB38, S1PR2, CD99L2, RPS4Y1, RPL29, SGPP1, CD96, MAP4K2, RPS26, KPNA2, RPL8, TFDP2, GOLM2, CACNB1, FYRD1, ETFB, BTG1, KIF21B, BORCS6, CEBPD, VOPP1, SIDT1, COTL1, MT-ND6, MTSS1, NICOL1, ZAP70, TNFRSF1A, RHOC, PLXND1, CARNMT1, PPIA, SUN2, CPT1A, SLAMF7, LYAR, FOXP1, LUC7L, OXNAD1, ROGDI, STAG2, SELL, MICOS10, TENT2, GSTP1, UBE2L6, TIPARP, MANEAL, EP400, RNF139, TPST2, CHD1, CCR4, PTGDR, ITCH, PLPP1, MRPL19, CAPZB, MED14, RAN, RPS23, BRPF3, APOBR, TGFB1, PRF1, ADARB1, PSMB5, NTNG2, RPL37, PIP5K1C, PSME1, UCHL5, SYNJ1, RSRC2, PTPN7, IVNS1ABP, HOPX, SDCBP, STARD4, PTPRC, TGFBI, UBE4B, AGBL5, TUBA4A, ADAM10, HMGB2, ELF1, CD47, PDCL3, PPA1, KIAA1671, ITGAL, DNPH1, PPP1R9B, S1PR1, WASF2, B3GAT3, CTDP1, YY1, KDSR, HNRNPAB, LAPTM5, BAZ2B, GNAS, SYTL1, CD28, SMIM19, SNRPD1, RNF220, PSME4, PRKCE, GADD45B, ZNF746, CD4, MFSD11, CD7, INTS6, CCDC69, CTSB, ATF7IP, VAV1, PDE4DIP, EIF2S1, TNFAIP3, STAT1, KCTD5, BCL3, FUCA2, DYNC2H1, U2AF1, DEDD2, MECP2, ATM, IQGAP1, PTPN18, RASA3, ZNF10, NMB, PPP3CC, TMEM181, EIF4EBP2, SRSF2, SPCS1, TAGAP, RAB3IP, MLLT6, SEPTIN1, ARPC2, PSTPIP1, KMT2C, RPS10, UBB, PURB, RHBDF2, PPP3R1, PIAS2, ATL1, COX7C, ENC1, TGOLN2, MLF1, NOCT, PARP15, ZNF267, ATG2A, COL9A2, ZEB2, CYBC1, MFHAS1, ARHGAP18, MT-CYB, ATXN10, ZNF683, JOSD1, LIMS1, LENG8, KLF16, SF3B4, THEMIS, FLII, OAS2, RAP1GAP2, ICOS, DEGS1, LNPEP, CLU, LDHB, DCAF13, CYP2U1, OAS1, PALLD, DUSP5, BLTP1, UBE2F, ROMO1, CDC42SE1, ZFYVE21, DPP4, CD300A, GOLGA7B, PREX1, DGKZ, BRD7, HEG1, TBL1X, PCNX1, ABCC1, CHST11, ADD3, LSM14B, EML4, PPP1R15A, HSP90AA1, SNX17, PSMB6, NPDC1, CXCL13, RPS3, SLC25A6, OLA1, CSGALNACT1, LMTK2, SUSD3
